Paper: PMC13753656
Gene lists read by software from the paper's tables and supplementary files (Rummagene). Names were converted to human gene symbols, whatever the organism studied; row order is not kept.

Column: ALL-81-3853-s001.docx-0-Target
Genes (6): CD14, CD19, CD4, CD8A, FCGR3B, NCAM1
